Gene lists read by software from the paper's tables and supplementary files (Rummagene). Names were converted to human gene symbols, whatever the organism studied; row order is not kept.

Genes (17): NOTCH3 IL6 TLR3 YBX3 TRIL ADAM12 TONSL BIRC3 PMEL MAP2K6 RIPK4 TRAF1 RGS2 GAPDH TNFRSF9 ROR1 HAS3
Column: 432_2024_5732_MOESM1_ESM.docx-2-Gene

Genes (11): IL7R CSF2 PIM1 SOCS3 GHR JAK1 AKT3 IL6 CSF3R OSMR LIF
Column: 432_2024_5732_MOESM1_ESM.docx-4-Gen

Paper: PMC11043103
